Paper: PMC8441705
Gene lists read by software from the paper's tables and supplementary files (Rummagene). Names were converted to human gene symbols, whatever the organism studied; row order is not kept.

Column: AHG-85-221-s002.docx-1-Supplementary_table_2_Top_10_Hub_genes_screened_based_on_cytoHubba_algorithms
Genes (10): GNA12 GPR83 PRKAG2 PRKCZ MT2A GNG7 PROK2 WWTR1 GNAS NMU
